Paper: PMC2442114
Gene lists read by software from the paper's tables and supplementary files (Rummagene). Names were converted to human gene symbols, whatever the organism studied; row order is not kept.

Column: 1471-2407-8-106.nxml--Gene
Caption: genes differentially expressed between "s" and "b". The top five are listed in Table **4**  The best "s" and "b" separating genes of chromosome 9 bands 9p24, 9p21, 9q33, and 9q34HSPA5PPP6CPBX3PTGS1QSCN6L1
Genes (5): HSPA5, PBX3, PPP6C, PTGS1, QSOX2

Column: 1471-2407-8-106.nxml--EnsemblID
Genes (10): ASPM, AURKB, BIRC5, BUB1, CDK1, CENPF, HJURP, KIF23, MKI67, PIF1
